Gene lists read by software from the paper's tables and supplementary files (Rummagene). Names were converted to human gene symbols, whatever the organism studied; row order is not kept.

Genes (6): ATP5PF, F2, F3, F5, F7, F8
Column: biomimetics-09-00486.nxml-Table_6-Function; biomimetics-09-00486.nxml-Table_9-IOOA_vs

Paper: PMC11351636
